Paper: PMC11578086
Source: Rummagene, which extracts columns of genes from supplementary tables. Genes are given as human symbols even where the study used another organism, and not in the table's order.

Column: IJC-156-431-s001.xlsx-Supplementary_Table1-Supplementary_Table_1_List_of_26_genes_measured_in_the_TruSight_Tumor_TST_26_gene_panel
Genes (26): AKT1, ALK, APC, BRAF, CDH1, CTNNB1, EGFR, ERBB2, FBXW7, FGFR2, FOXL2, GNAQ, GNAS, KIT, KRAS, MAP2K1, MET, MSH6, NRAS, PDGFRA, PIK3CA, PTEN, SMAD4, SRC, STK11, TP53
